Paper: PMC6461863
Source: Rummagene, which extracts columns of genes from supplementary tables. Genes are given as human symbols even where the study used another organism, and not in the table's order.

Column: 41416_2019_384_MOESM2_ESM.docx-1-Source_protein
Caption: vast majority of the patients the cancer was in an advanced stage (Supplementary Table **1**)  Supplementary Tables
Genes (7): MDM2 TEX14 CPSF1 KIF20A EZH2 BRDT TENT5D
